Paper: PMC5823400
Source: Rummagene, which extracts columns of genes from supplementary tables. Genes are given as human symbols even where the study used another organism, and not in the table's order.

Column: pone.0191227.s003.xlsx-Up_Down_regulated_genes-Unnamed_1; pone.0191227.s007.xlsx-AW_for_meta-genes-Unnamed_11
Caption: (one-tailed, q<0.005). We prepared a supplemental spreadsheet file that contains more additional information (see **S3 Table**)  Differentially expressed genes identified after meta-analysis (one-tailed q<0.005).(XLSX)  Click here for additional data file
Genes (795): ABHD2, ABO, ACOX2, ACP2, ADA, ADAMTS1, ADAMTS4, ADHFE1, ADM, ADRB2, AFAP1, AGO2, AGPAT3, AGR2, AIF1, AK4, AKIRIN2, ALAS1, ALOX15, ALOX15B, AMIGO3, AMPD2, ANAPC5, ANGPTL4, ANKFY1, ANTXR2, AP3S2, AP4S1, APBB1IP, APOA1, APOLD1, APRT, AQP3, AREG, ARFGEF2, ARG2, ARHGAP19, ARHGAP26, ARHGEF2, ARHGEF28, ARID4B, ARL4A, ARMC8, ARPC3, ARRB1, ARRDC2, ATAD1, ATF3, ATP6V1E1, ATRAID, ATXN3, B4GALT1, B4GALT5, BACE2, BAG3, BAG4, BAG5, BAK1, BASP1, BAZ1A, BCAR1, BCAR3, BCKDHA, BCL2A1, BCL3, BDH1, BICC1, BIRC3, BLOC1S5, BMP1, BMP2, BPNT2, BRWD3, BTBD3, C1R, C1S, C2, C3, C5AR2, CA2, CA4, CACNA1H, CALCOCO2, CAPRIN2, CASP1, CASP3, CASP4, CASP7, CBR3, CCDC112, CCDC138, CCDC6, CCDC82, CCDC86, CCL2, CCL20, CCL3, CCL4, CCL5, CCNL1, CCR1, CD14, CD200, CD276, CD40, CD44, CD47, CD48, CD53, CD55, CD58, CD68, CD82, CD83, CD9, CDADC1, CDC42BPA, CDC42EP3, CDCA7L, CDH16, CDH3, CDK12, CDK6, CDKN1A, CEBPD, CELSR2, CFB, CFLAR, CHI3L1, CHI3L2, CHMP5, CHST15, CHSY1, CITED1, CKAP4, CLDN3, CLMN, CLSTN1, CMTM3, CMTM8, CMTR2, CNOT6L, COBLL1, CORO1A, COTL1, COX15, COX7A1, CPEB4, CPNE8, CPOX, CREB3L1, CREB3L4, CRELD1, CRELD2, CRLF3, CRTC3, CRYM, CSF1, CSF3, CSNK1A1, CSNK1D, CSTB, CTDSPL, CTSC, CTSH, CTSS, CTSZ, CX3CL1, CXCL16, CXCL2, CXCL3, CXCL5, CXCL8, CXCR1, CXCR4, CYBA, CYCS, CYLD, CYP1A1, CYRIB, DAXX, DCLK1, DDHD2, DDX19B, DDX24, DEFB1, DEFB4A, DENND11, DENND5A, DHRS3, DHX58, DIRAS3, DKK1, DMBT1, DNAJB1, DNAJB5, DNAJB6, DNAJB9, DNAJC3, DRAM1, DST, DUSP1, DUSP10, DUSP16, E2F2, ECH1, ECM1, EDN1, EFHC1, EFHD1, EFHD2, EFNA1, EFNA5, EHD1, EHD3, EIF2AK2, EIF6, ELF3, ELMO2, EMP3, EPHX1, EPM2AIP1, EPSTI1, ERAP2, ERBIN, ERCC5, ERO1A, ERRFI1, ETS1, ETS2, EVA1C, F2RL2, FABP3, FAM110C, FAM114A1, FAM221A, FAS, FASN, FBXO33, FCER1G, FCN1, FHDC1, FICD, FLNB, FLRT2, FMNL3, FNBP1, FOXA3, FOXK1, FRK, FTH1, FXYD5, FZD4, GATD1, GBP5, GCNT1, GDAP2, GFPT2, GLIPR2, GMFG, GMIP, GNA15, GNAI2, GNAI3, GNG5, GPAM, GPD1L, GPD2, GPN2, GPR27, GPR65, GPX3, GPX7, GRAMD2B, GRIPAP1, GRK5, GRN, GSAP, GSR, GTF2B, H1-0, H1-10, HABP4, HAS3, HAUS4, HCK, HELZ, HEXIM2, HIF1A, HK2, HLF, HMOX1, HMOX2, HOMER2, HP, HPGD, HSPA2, HSPA5, HYCC2, ICAM1, ICOSLG, ID3, IDI1, IER3, IER5, IER5L, IFFO2, IFI27, IFI6, IFIH1, IFIT1, IFIT2, IFIT5, IFNAR2, IGFBP3, IGSF5, IKBKB, IKBKE, IL10RB, IL13RA1, IL18BP, IL1A, IL1B, IL1RAP, IL1RN, IL20RA, IL4R, IL6, IL6R, IL6ST, INPP5F, IPCEF1, IPMK, IRF9, ISG15, ISG20, ITGA2, ITGAL, ITGAV, IVNS1ABP, JADE1, JAML, JARID2, JUNB, KAT6A, KCNJ15, KCNMB1, KCTD10, KCTD11, KDM2A, KIAA1217, KIF2A, KLF10, KLF4, KLHL8, KLK10, KPNA3, KRT15, KRT19, LAP3, LAPTM5, LARP7, LBP, LDAF1, LDHA, LEO1, LGALS3BP, LGALS9, LGMN, LIPA, LPO, LRRC2, LRRC25, LRRC8D, LRRC8E, LST1, LTB, LTF, LYN, LYZ, MAFF, MAGI1, MAMDC2, MANF, MANSC1, MAP3K8, MAP7D1, MAPK1IP1L, MAPRE2, MARCKSL1, MATK, MBD2, MBLAC2, MBOAT1, MBP, MEFV, METRNL, MFAP4, MFHAS1, MGME1, MIA3, MICALL2, MITD1, MLKL, MMP1, MMP19, MMP7, MMP9, MOCOS, MOV10, MPEG1, MS4A8, MT1A, MT2A, MTHFD2, MTHFS, MTMR4, MVK, MVP, MX1, MX2, MXD1, MXD3, MXI1, N4BP1, NAMPT, NAV3, NCF1, NCF2, NCF4, NCKAP1L, NCOA7, NDUFV2, NECTIN2, NFATC1, NFE2L2, NFIA, NFIL3, NFKB1, NFKB2, NFKBIA, NFKBIB, NFKBID, NFKBIE, NFKBIZ, NHSL1, NLRC5, NOL4L, NOS2, NOSTRIN, NPNT, NR3C2, NR4A2, NRP2, OAF, OCIAD2, OLFML2A, OLR1, OPTN, ORC5, OSBPL1A, OSMR, OTUD4, PABPC1L, PALMD, PARD3, PARM1, PARP12, PARP14, PARP3, PARP9, PATZ1, PCSK6, PDCD4, PDE4B, PDGFRA, PDIA3, PDPN, PDXK, PELI1, PFKFB3, PGS1, PHF11, PHF20, PIK3AP1, PIK3R5, PILRA, PIM1, PIP4K2B, PISD, PLAC8, PLAT, PLAU, PLAUR, PLEKHA4, PLEKHH3, PLEKHO2, PLLP, PLOD2, PLPP3, PLSCR1, PMAIP1, PMEPA1, PML, PNPLA2, PNPT1, POLR1B, PPM1K, PPP1R15A, PPP1R18, PPP1R3C, PPP2R3C, PRICKLE1, PRICKLE3, PROS1, PRSS22, PSD3, PSMA1, PSMA2, PSMB10, PSMB8, PSMB9, PSME1, PSME2, PSME3IP1, PSMF1, PSTPIP1, PTAFR, PTGS2, PTPN1, PTPN12, PTPN2, PTPRE, PTX3, PVR, PXDN, QSOX1, RAB20, RAB30, RAB8B, RALGDS, RAMAC, RASA2, RASL11B, RASL12, RASSF1, RBM43, RBMS1, RCAN1, RDH12, RELB, RELL1, RESF1, RETN, RFX5, RGS16, RGS19, RHBDL2, RHOJ, RHOQ, RIGI, RIMKLB, RIPK2, RIPOR3, RMND5B, RND1, RNF114, RNF121, RNF128, RNF183, RNF19B, RNF31, RPP14, RPS6KA3, RRAD, RRAGD, RSAD2, RTP3, RTP4, RYR3, S100A12, S100A14, S100A4, S100A8, S100A9, SAMD9, SAMSN1, SAT1, SAV1, SBNO2, SCLY, SCNN1G, SDC4, SDCBP, SDS, SEC62, SELE, SELENBP1, SELL, SELP, SEMA4B, SEMA4D, SEMA6A, SERPINB1, SERPINB5, SERPINF2, SERTAD1, SGK1, SH3BP4, SH3TC2, SHROOM3, SIDT2, SIK3, SLA, SLC15A2, SLC16A3, SLC1A1, SLC1A4, SLC25A16, SLC25A19, SLC25A28, SLC2A6, SLC34A2, SLC37A1, SLC39A2, SLC46A1, SLC66A3, SLC6A14, SLC7A2, SLC7A5, SLC7A7, SLC9A7, SLCO4A1, SLFN11, SMAD3, SMAP2, SMARCA4, SMG7, SMIM19, SMIM3, SMN2, SMNDC1, SNX16, SNX6, SOCS1, SOD2, SORL1, SP100, SP140, SPCS3, SPG21, SPI1, SPPL2A, SPRY2, SPTLC2, SPTY2D1, SQOR, SREBF1, SREK1, SRGN, SRL, SRXN1, SSBP3, SSH2, ST3GAL6, STARD10, STARD3NL, STAT1, STAT2, STAT3, STBD1, STK38L, STK4, STRA6, STRN3, STX6, SUSD2, SUSD6, SVIL, SYTL2, SZRD1, TACSTD2, TANGO2, TANK, TAP1, TAPBP, TAPBPL, TBC1D14, TBC1D24, TBC1D9, TCAF2, TDRD7, TENT2, TENT4B, TENT5B, TEX261, TFAP2A, TFPI2, TGFB2, TGFBI, TGIF1, TGM2, TGM3, THEMIS2, THRA, TIFA, TIMP1, TIMP2, TJP3, TLE5, TLR2, TLR4, TM7SF2, TMEM106A, TMEM138, TMEM140, TMEM168, TMEM50A, TMEM51, TMPRSS2, TNC, TNF, TNFAIP6, TNFRSF1A, TNFRSF6B, TNFSF10, TNIP1, TNPO1, TOR1AIP2, TPD52L1, TPMT, TRAF2, TRAF3, TRANK1, TREM1, TRIB1, TRIB2, TRIM14, TRIM16, TRIM21, TRIM25, TRIM5, TRIM8, TRIP10, TSPAN1, TSPAN17, TUT7, TXNIP, TYROBP, UBA7, UBD, UBE2D4, UBE2L6, UGCG, UGDH, UGT8, UPF2, UPP1, USF1, USP18, USP20, USP54, VCAM1, VCPIP1, VMP1, VNN2, VPS37C, WARS1, WDFY2, WDFY4, WDR18, WIPI1, WTAP, WWC1, XAF1, XDH, XRN2, YPEL2, YTHDC2, ZBP1, ZC3H12A, ZC3HAV1, ZFAND2A, ZFP36, ZFP36L2, ZNF217, ZNF236, ZNF281, ZNF292, ZNF414, ZNF572, ZNFX1, ZRSR2, ZSWIM6, ZYG11B
